Source: Rummagene, which extracts columns of genes from supplementary tables. Genes are given as human symbols even where the study used another organism, and not in the table's order.

Genes (470): ABCB1 ABCC1 ABCC4 ACTB ACTG1 ACTR2 ACTR3 ACVR1 ADAM10 ADAM17 AIFM1 AK2 ALCAM ALDOA ANO6 ANP32A ANP32B ANXA2 ANXA6 ANXA7 APEX1 APMAP AQP3 ARL6IP1 ARPC1B ARPC2 ARRB2 ATP1A1 ATP1A2 ATP1B1 ATP1B3 ATP2A2 ATP2B4 ATP5F1E ATP5MF BSG BST2 BTLA BTN2A1 BTN3A1 BTN3A2 BTN3A3 C1orf159 CADM1 CAND1 CANX CAP1 CAPN2 CAPNS1 CAPZA1 CAPZB CCAR2 CCR6 CCT3 CCT4 CCT5 CCT6A CCT7 CCT8 CD151 CD2 CD200 CD200R1 CD226 CD27 CD274 CD28 CD300A CD37 CD38 CD3G CD4 CD40 CD44 CD46 CD48 CD5 CD53 CD55 CD59 CD6 CD7 CD70 CD84 CD8A CD8B CDC37 CDC42 CDC50A CELF2 CEMIP2 CFL1 CLEC2B CLIC1 CNN2 CNP CNPY3 CORO1A CPNE1 CR2 CS CTSC CXCR5 CYC1 DDX5 DENR DHX9 DKC1 DNASE1L1 DPAGT1 DPP4 ECH1 EEF1A1 EEF2 EIF2S3 EIF3B EIF4A1 EIF5A EIF5B EMB ENO1 ENTPD1 EPHA4 ERAP1 ERMP1 ERO1A ERP44 ESYT1 EVI2B F11R F2R FAM3C FAS FLG2 FLNA GALNT1 GANAB GAPDH GART GIMAP1 GIMAP5 GLG1 GLIPR1 GLOD4 GLUD1 GLUD2 GNAI1 GNAI2 GNB1 GNB2 GOLM2 GOT2 GPR171 GPR174 GPR183 GPX4 GRHPR GSTK1 GSTP1 GZMH GZMM HINT1 HK1 HLA-A HLA-B HLA-C HLA-DPA1 HLA-DRA HLA-DRB1 HLA-DRB5 HLA-E HLA-F HNRNPA1L2 HNRNPA2B1 HNRNPD HNRNPF HNRNPH2 HNRNPK HNRNPL HNRNPLL HNRNPU HNRNPUL1 HNRNPUL2 HSD17B10 HSP90AA1 HSP90AB1 HSP90B1 HSPA8 HSPA9 HSPD1 IARS2 ICAM1 ICAM2 ICAM3 ICOS IDH2 IFNAR1 IFNAR2 IFNGR1 IGF2R IGFLR1 IGSF8 IL10RB IL18R1 IL1RAP IL27RA IL2RA ILF3 ITGA3 ITGA4 ITGA5 ITGA6 ITGAL ITGAM ITGAV ITGAX ITGB1 ITGB2 ITGB7 JTB KARS1 KDSR KIAA2013 KLRC1 KLRD1 KLRG1 KLRK1 KRT1 KRT10 KRT14 KRT2 KRT6B KRT78 LAIR1 LAMP1 LAMP2 LAP3 LCK LCP1 LDHB LGALS1 LMNA LMNB1 LMNB2 LNPEP LRRC8C LTA4H LUC7L2 LUC7L3 LY75 LY9 M6PR MAN1A2 MCTS1 MDH1 MDH2 MGAT2 MGST3 MIF MOGS MPO MYH9 MYO1G NAP1L4 NDUFA10 NDUFS1 NDUFV1 NIBAN1 NME1 NNT NOP56 NOP58 NPC1 NPTN NT5E OPA3 OSTC OXCT1 P2RY11 P4HB PA2G4 PCBP2 PCCA PDCD1 PDGFRA PECAM1 PFN1 PGAM1 PGK1 PIP4K2A PKM PLAUR PLXNA1 PLXNB2 PLXNC1 POTEE PPIA PPIAL4E PPIG PPM1G PPP1CC PPP2CA PRDX6 PRF1 PRKCB PRNP PRPF38A PRPS1 PSMA6 PSMC1 PSMD1 PSMD13 PSME1 PSME2 PTDSS1 PTGER2 PTPRC PTPRJ RAB10 RAB7A RAB8A RAC2 RAC3 RACK1 RAP1B RBM25 RDX RECK RFTN1 RHOA RHOC RHOG RNF149 RO60 RPL10 RPL11 RPL12 RPL14 RPL18 RPL18A RPL22 RPL23 RPL24 RPL27A RPL28 RPL3 RPL30 RPL34 RPL36 RPL4 RPL7A RPLP0 RPN1 RPN2 RPS11 RPS12 RPS14 RPS15A RPS17 RPS2 RPS20 RPS21 RPS23 RPS27 RPS3 RPS3A RPS5 RPS6 RPS8 RPSA RSL1D1 RTCB SACM1L SAMHD1 SAMM50 SDHA SEC13 SEC62 SELL SELPLG SEMA4A SEMA4D SERPINB9 SF1 SF3A1 SF3B1 SH2D1A SIGIRR SIRPG SIT1 SLAMF6 SLAMF7 SLC12A6 SLC12A7 SLC15A4 SLC1A4 SLC25A1 SLC25A5 SLC25A6 SLC26A6 SLC3A2 SLC43A1 SLC44A1 SLC44A2 SLC9A1 SMU1 SNED1 SNRPN SNU13 SON SPINT2 SPOCK2 SQOR SRRM1 SSB ST3GAL1 ST6GAL1 STIM1 STIP1 STXBP2 SUCLG1 SUMF2 SUN1 SUN2 SYNCRIP TAGLN2 TALDO1 TAP2 TAPBP TCP1 TECR TGFBR2 TIGIT TM9SF3 TMED4 TMED7 TMED9 TMEM154 TMIGD2 TNFAIP8 TNFRSF14 TNFRSF25 TOP1 TOR1AIP1 TPI1 TRAT1 TRPV2 TSPAN14 TUBA1A TUBA1B TUBB2A TWF2 TXNDC5 UBA1 UPP1 UQCRC1 VAMP5 VAPA VCP VDAC1 VDAC2 VDAC3 VIM VNN2 WDR1 XRCC5 YARS1 YWHAQ YWHAZ ZDHHC18
Column: au3c00707_si_005.xlsx-Tcell_activate-Cys_redox_change-Gene
Caption: au3c00707_si_005.xlsx

Genes (696): ABCC1 ABCC3 ABHD10 ACADVL ACIN1 ACTB ACTN4 ADAM10 ADAM15 ADAM17 ADAM28 ADAM9 ADGRF1 ADGRL2 ADPGK ADSS2 AGPAT5 AHSG AIFM1 AKR1B10 AKR1B15 AKR1C1 AKR1C3 ALCAM ALDH1A1 ALDH3A1 ALDH3A2 ALDH7A1 ALDOA ALG3 ANP32B ANXA1 ANXA10 ANXA2 APEX1 APMAP APOH AQP3 ARL6IP1 ARL6IP4 ARPC1A ASPH ATL3 ATP1A1 ATP1A2 ATP1B1 ATP1B3 ATP2A2 ATP2A3 ATP5F1E ATP5MF ATP5PD ATP6V1B2 ATRN AZGP1 B2M B4GALT1 B4GALT5 B4GAT1 BACE2 BPNT2 BSG BTD C1GALT1 C1QBP C1orf159 C1orf35 CA12 CAAP1 CACNA2D1 CACYBP CADM4 CALR CANT1 CANX CAPNS1 CAPZB CAST CBR1 CBR3 CCDC47 CCT2 CCT3 CCT4 CCT7 CD109 CD151 CD276 CD320 CD36 CD44 CD46 CD55 CD59 CD68 CD81 CD99L2 CDC42 CDC50A CDCP1 CDH1 CEACAM1 CEACAM5 CEACAM6 CEBPB CEMIP2 CES1 CFH CFL1 CHCHD2 CISD2 CKMT1A CLCN3 CLIC1 CNBP CNP CNPY3 CNTN1 COX20 COX6B1 CP CPD CPOX CPS1 CPSF6 CRELD2 CS CSNK2B CTSA CTSB CTSC CTSD CTSL CXADR CYP4F11 DAG1 DCBLD2 DDB1 DDOST DDX42 DDX5 DECR1 DEK DHCR7 DHRS9 DHX15 DIPK1A DIPK2A DKC1 DLAT DLD DNAJC10 DNAJC3 DPY19L1 DUT ECH1 ECHS1 EDEM2 EEF1A1 EEF1A2 EEF1G EEF2 EGFR EIF2S3 EIF3B EIF3M EIF5A ELAVL1 ELOVL1 EMB EMC1 EMC6 ENO1 ENTPD3 ENTPD6 EOGT EPCAM EPDR1 EPHB2 EPHB3 EPHX1 ERAP1 ERAP2 ERBB2 ERGIC1 ERGIC2 ERGIC3 ERLIN2 ERMP1 ERO1A ERP44 ETFA ETFB ETHE1 EXOSC7 F11R F3 FAM20B FAM3A FAM3C FARSB FAS FDXR FIS1 FKBP2 FKBP4 FKBP9 FKRP FOLR1 FSTL4 FURIN FUT3 FZD6 G6PD GAA GALNT1 GALNT14 GALNT2 GALNT3 GALNT4 GALNT5 GALNT6 GALNT7 GAPDH GBA1 GDPD3 GGCX GGT1 GGT7 GLB1 GLG1 GLMP GLUD1 GLUD2 GNAI2 GNAI3 GNPNAT1 GNPTG GNS GOLM1 GOLM2 GOT2 GPC1 GPD2 GPI GPR107 GPRC5A GRHPR GRN GRSF1 GSR GSTP1 GUSB HADHA HDGF HEXB HFE HLA-A HLA-B HLA-C HMGB2 HMGCL HNRNPA1L2 HNRNPA2B1 HNRNPAB HNRNPD HNRNPK HNRNPU HNRNPUL2 HS2ST1 HSD17B10 HSD17B12 HSD17B4 HSP90AA1 HSP90AB1 HSP90B1 HSPA1A HSPA4 HSPA8 HSPA9 HSPD1 HYOU1 IARS2 ICAM1 IDH1 IDH2 IDH3A IGF1R IGF2R IGSF8 IL10RB ILF2 ITGA2 ITGA3 ITGA5 ITGA6 ITGAV ITGB1 ITGB4 ITGB5 ITGB6 ITGB8 JAG2 JTB KIAA2013 KIRREL1 KRT1 KRT10 KRT14 KRT17 KRT6B KRT9 LAMA5 LAMP1 LAMP2 LAP3 LDHB LDLR LEMD2 LEPROT LETM1 LGALS3BP LMAN2 LMBRD1 LMNA LMNB1 LMNB2 LNPEP LONP1 LRP10 LRP11 LRRC59 LRRFIP1 LSR LSS LTBR LTF LUC7L2 LUC7L3 LY6D LYPD3 LYRM7 M6PR MAN1A2 MAN2A1 MBTPS2 MCCC2 MDH2 MEGF9 MELTF MESD MFAP3 MGAT1 MGAT2 MGST1 MGST3 MIA3 MIF MILR1 MINPP1 MPZL1 MRPL19 MRPL38 MRPS17 MRPS22 MRPS7 MST1R MTCH2 MUC13 MUC16 MUC5AC MYORG NAGPA NAMPT NCSTN NDUFA10 NDUFA11 NDUFA7 NDUFAB1 NDUFB10 NDUFS1 NDUFV1 NECTIN1 NECTIN2 NECTIN4 NHP2 NIPSNAP1 NME1 NOMO2 NONO NOP56 NOP58 NOTCH3 NPC1 NPM1 NPTN NRCAM NRP2 NSDHL NT5E NUP210 OAT OCIAD1 OCIAD2 ODR4 OGDH OGFOD3 OS9 P2RX4 P3H1 P4HA1 P4HB PA2G4 PABPC4 PACC1 PCBP1 PCBP2 PCCA PCNA PCYOX1 PDHA1 PDIA3 PDIA5 PEBP1 PES1 PFN1 PGAM1 PGD PGRMC1 PIGK PIGT PINX1 PITRM1 PKM PLAU PLAUR PLBD2 PLD3 PLOD3 PLRG1 PLXNA1 PLXNB1 PLXNB2 PMPCB PNKD PODXL POFUT1 POGLUT1 POMK POTEE PPIA PPIAL4E PPIB PPIF PPIG PPP1CC PPP2CA PPT1 PRDX1 PRDX4 PREB PRKCSH PRNP PROCR PRPF38A PRPF38B PRSS23 PSAP PSMA4 PSMA6 PSMD1 PSMD4 PSMD7 PSME3 PTGES3 PTGFRN PTRH2 PTTG1IP QSOX2 RAB18 RAB21 RAC3 RACK1 RALYL RAP1B RBM39 RCC2 RDH10 REEP5 RELL1 RHOA RHOC RNASET2 RNF13 RNF149 RNF167 RPL10 RPL10A RPL11 RPL12 RPL13A RPL14 RPL18 RPL18A RPL22 RPL24 RPL27A RPL3 RPL30 RPL32 RPL34 RPL36 RPL4 RPL5 RPL7A RPL9 RPLP0 RPN1 RPS11 RPS12 RPS15A RPS17 RPS2 RPS20 RPS21 RPS23 RPS28 RPS3 RPS3A RPS4X RPS5 RPS6 RPS8 RPSA RRBP1 RSL1D1 RSRC2 RTN4 RUVBL1 S100A11 S100A14 S100A16 S100A8 SAFB2 SAMM50 SCARB2 SDHA SDHB SEC62 SEL1L SEL1L3 SERINC3 SERINC5 SF1 SF3A2 SF3A3 SF3B1 SFN SHMT2 SIGIRR SLC12A7 SLC15A4 SLC19A1 SLC1A5 SLC25A12 SLC25A4 SLC25A5 SLC25A6 SLC30A1 SLC30A7 SLC35F6 SLC37A1 SLC39A14 SLC3A2 SLC44A1 SLC44A2 SLC44A3 SLC46A1 SLC5A3 SLC5A6 SLC7A1 SLIRP SMNDC1 SMOC1 SNRPD3 SNU13 SNX1 SON SORT1 SPINT1 SPINT2 SQOR SREK1 SRPRB SSB SSRP1 ST14 ST3GAL1 ST3GAL4 STC2 STEAP3 STEAP4 STIM1 STOML2 STRAP STS STT3A STT3B SUCLG1 SUCLG2 SUMF1 SURF4 SYNCRIP SYPL1 TACSTD2 TALDO1 TAPBP TCP1 TF TFAM TFRC THBD THEM6 TIMCC TIMP1 TM7SF3 TM9SF1 TM9SF2 TM9SF3 TM9SF4 TMED1 TMED4 TMED7 TMED9 TMEM106B TMEM154 TMEM184A TMEM248 TMEM33 TMEM59 TMEM87A TMEM87B TMPRSS11E TMTC3 TNFRSF10A TNFRSF10B TNFRSF10C TOMM70 TOP1 TOR1AIP1 TOR1AIP2 TPI1 TPRA1 TPST2 TPT1 TPX2 TRAP1 TSKU TSPAN1 TSPAN13 TSPAN14 TSPAN6 TSPAN8 TUBA1A TUBB2A TXNDC15 TXNDC5 TXNRD1 U2AF2 UBA1 UBE2D1 UCHL1 UGDH UGT8 ULBP2 ULBP3 UNC93B1 UQCRC1 UQCRC2 UQCRH VAPA VAT1 VCP VDAC1 VDAC2 VDAC3 VNN1 VSIG10L WDR1 WNT5A XRCC5 XRN2 XXYLT1 YBEY YWHAQ YWHAZ
Column: au3c00707_si_006.xlsx-CS-Cys-TCEP-Gene
Caption: au3c00707_si_006.xlsx

Genes (517): ABHD10 ACAD8 ACAT1 ACIN1 ACO2 ACOX1 ACSF3 ACSS1 ADAM10 ADAM15 ADAM17 ADAM9 ADPGK AGPAT5 AHSG AIFM1 ALCAM ALDOA ALG3 ANO6 APEX1 APMAP APOH ARL6IP1 ARL6IP4 ARPC1B ATL3 ATP1A1 ATP1B1 ATP1B3 ATP2A2 ATP2B4 ATP5F1E ATP6V1A ATRN B4GAT1 BCAM BCLAF1 BPNT2 BSG BST1 BTN2A1 BTN3A2 C1QBP CADM1 CADM4 CALR CANT1 CANX CCAR2 CCDC47 CCT2 CCT3 CCT4 CCT5 CCT7 CCT8 CD109 CD151 CD28 CD38 CD46 CD48 CD5 CD53 CD55 CD59 CD6 CD69 CD7 CD70 CD72 CDC42 CDC50A CFL1 CHCHD2 CHID1 CHST11 CISD1 CISD2 CLEC2B CMSS1 CNPY3 CORO1A COX20 CPD CPOX CPSF6 CPT1A CPT2 CPVL CR2 CRELD2 CS CSGALNACT2 CSNK2B CTSB CTSC CXADR CYC1 DARS1 DDB1 DDX42 DDX5 DHCR7 DHX15 DKC1 DLAT DNAJC10 DNAJC3 DUT ECH1 ECI2 EEF1A1 EEF1G EEF2 EIF2S3 EIF3B EIF5A ELOVL5 EMB EMC6 EMC8 ENO1 ENPP1 EPHA3 EPHB2 ERAP1 ERAP2 ERGIC3 ERO1A ERP44 ESYT1 ETFA ETHE1 EXOSC8 F11R FAM20B FAM3C FAS FDFT1 FKBP2 FUT8 GALNT1 GALNT2 GALNT6 GALNT7 GANAB GAPDH GBA1 GLB1 GLG1 GLMP GLUD1 GNAI2 GNAI3 GNB1 GNPTG GNS GOLM1 GOLM2 GOT2 GPA33 GPR107 GSTK1 GUSB H6PD HADHA HCCS HEXB HIBCH HLA-A HLA-B HLA-C HNRNPA1 HNRNPA2B1 HNRNPC HNRNPD HNRNPH1 HNRNPK HNRNPL HNRNPM HNRNPR HNRNPU HNRNPUL1 HNRNPUL2 HS2ST1 HSD17B10 HSD17B12 HSP90AA1 HSP90AB1 HSP90B1 HSPA8 HSPA9 HSPD1 HVCN1 HYOU1 IARS2 ICAM1 ICAM2 ICAM3 IDH2 IDH3A IFNAR2 IFNGR1 IGF2R IGSF8 IL1RAP ITGA4 ITGA5 ITGA6 ITGAV ITGB1 ITGB2 JAG2 JAM3 JTB KHSRP KIAA2013 KIRREL1 KRT1 KRT14 KRT2 LAMP1 LAMP2 LAP3 LCP1 LDLR LEMD2 LGMN LMAN2 LMNB1 LMNB2 LNPEP LOC102724594 LONP1 LRP1 LRP8 LRRC59 LRRFIP1 LSAMP LSS LTF LUC7L2 LUC7L3 LY9 LYRM7 M6PR MACROD1 MATR3 MBTPS2 MCAM MCCC2 MDH2 ME2 MELTF MESD MFSD6 MGAT1 MGAT2 MGAT5 MIF MPZL1 MRC2 MRPS22 MTCH2 MTPAP NAGPA NAP1L1 NAPA NCAM1 NCR3LG1 NDUFA10 NDUFA11 NDUFB10 NDUFS1 NDUFV1 NECTIN1 NECTIN2 NEK9 NHP2 NIPSNAP1 NOMO2 NONO NOP56 NOP58 NOTCH2 NOTCH3 NPC1 NPTN NSDHL NSUN2 NUCLEOLIN NUP210 OAT OCIAD1 OCIAD2 OSTC OXCT1 P3H1 P4HA1 P4HB PA2G4 PABPC4 PACC1 PCBP1 PCBP2 PCCA PCNA PDIA3 PECAM1 PES1 PGAM1 PGAM5 PGK1 PI16 PIGK PIGR PIGT PITRM1 PKM PLAUR PLBD2 PLG PLOD3 PLRG1 PLXNB2 PMPCA PMPCB PODXL POFUT1 POGLUT1 POMK PPA2 PPIA PPIB PPIF PPIG PRDX4 PREB PRKCSH PRNP PRPF38A PRPF38B PRPF40A PSAP PSMA6 PTK7 PTP4A2 PTPRC PTRH2 QSOX2 RAB7A RAC1 RAC2 RAET1L RAP1B RBM25 RBM39 REEP5 RHOA RNF13 RNF149 RNF167 RPL10 RPL11 RPL12 RPL13A RPL14 RPL17 RPL18 RPL18A RPL23 RPL24 RPL27A RPL28 RPL3 RPL30 RPL32 RPL34 RPL36 RPL4 RPL5 RPL7A RPLP0 RPN1 RPS11 RPS12 RPS17 RPS2 RPS20 RPS28 RPS29 RPS3 RPS3A RPS4X RPS5 RPS6 RPS8 RPSA RSL1D1 RSRC2 RTCB RTN4 RTN4RL2 RUVBL1 SACM1L SAFB2 SAMM50 SCARB2 SDF2 SDHA SDHB SDK2 SEC62 SEL1L SEMA4D SF1 SF3A2 SF3B1 SF3B3 SHMT2 SIRPG SIT1 SLC12A7 SLC19A1 SLC1A4 SLC1A5 SLC25A1 SLC25A10 SLC25A5 SLC25A6 SLC26A6 SLC30A1 SLC39A10 SLC39A14 SLC3A2 SLC43A3 SLC44A1 SLC44A2 SLC5A3 SLC5A6 SLC7A1 SLCO3A1 SMU1 SNRNP40 SNRPB SNRPD2 SNRPD3 SNU13 SON SORD SORT1 SPINT1 SPINT2 SPPL2A SPTLC2 SQOR SRP9 SRRM1 SSRP1 ST3GAL1 STIM1 STOML2 STT3A STT3B STX7 SUCLA2 SUCLG1 SURF4 SYNCRIP SYPL1 TAPBP TCP1 TF TFAM TFRC THEM6 THY1 TIMM50 TM9SF2 TM9SF3 TMED1 TMED4 TMED7 TMED9 TMEM106B TMEM248 TMEM87A TOP1 TOR1AIP1 TPI1 TPST2 TRAP1 TSPAN14 TSPAN2 TUBA1A TUBA1B TUBB TXNDC5 U2AF2 UQCRC1 UQCRC2 VAPA VAT1 VCP VDAC1 VDAC2 VDAC3 VIM VLDLR VSIR XXYLT1 YBEY YWHAQ YWHAZ ZDHHC4
Column: au3c00707_si_006.xlsx-CS-Cys-NAC-Gene
Caption: au3c00707_si_006.xlsx

Genes (1881): AASS ABAT ABCC1 ABCC4 ABCD3 ABCE1 ABCF1 ABCF2 ABHD10 ABHD12 ABHD16A ABHD17B ACAD8 ACAD9 ACADS ACADVL ACAT1 ACAT2 ACBD3 ACIN1 ACLY ACO1 ACO2 ACOT7 ACOX1 ACP1 ACP2 ACSF2 ACSF3 ACSL3 ACSS1 ACTB ACTG1 ACTN1 ACTN4 ACTR10 ACTR1A ACTR2 ACTR3 ADA ADA2 ADAM10 ADAM15 ADAM17 ADAM22 ADAM9 ADD1 ADGRA3 ADGRL1 ADH5 ADPGK ADRM1 ADSL ADSS2 AEBP1 AFG3L2 AGA AGK AGPAT1 AGPAT5 AGPS AHSG AIFM1 AIP AK2 AKAP1 AKR1A1 AKR1B1 ALCAM ALDH18A1 ALDH3A2 ALDH4A1 ALDH5A1 ALDH6A1 ALDOA ALG12 ALG3 ALG6 ALG8 ALG9 ALKBH5 AMPD2 ANO6 ANP32A ANP32B ANP32E ANTXR1 ANXA1 ANXA11 ANXA2 ANXA6 ANXA7 AP2B1 APEX1 API5 APLP2 APMAP APOH APOOL APP AQP3 ARCN1 ARF4 ARHGDIB ARID1A ARL3 ARL6IP1 ARL6IP4 ARL6IP6 ARMC8 ARPC1B ARSA ARSB ARV1 ASIC1 ATAD1 ATF6B ATG13 ATIC ATL3 ATP11B ATP1A1 ATP1A3 ATP1B1 ATP1B3 ATP23 ATP2A2 ATP2A3 ATP2B4 ATP5F1A ATP5F1C ATP5F1E ATP5MF ATP5PD ATP6V0A1 ATP6V0A2 ATP6V1A ATP6V1B2 ATP6V1C1 ATP6V1G1 ATRN ATXN10 ATXN2L B2M B3GALNT2 B3GALT6 B3GLCT B3GNT2 B4GALNT1 B4GALT1 B4GAT1 BCAM BCAP29 BCAT1 BCAT2 BCHE BCKDHB BCLAF1 BDH1 BLVRA BMPR2 BOD1L1 BOP1 BORCS6 BPNT1 BPNT2 BRD4 BRD7 BRD9 BRI3 BRK1 BSG BST1 BST2 BTN2A1 BTN3A1 BTN3A2 BTN3A3 BUB3 BYSL C18orf32 C1GALT1 C1QBP C1orf159 C1orf174 C1orf35 C5orf22 C6orf89 C8orf33 C8orf82 CACNA2D2 CACYBP CADM1 CADM4 CALR CAMLG CAND1 CANT1 CANX CAP1 CAPN1 CAPNS1 CAPRIN1 CAPZA1 CAPZA2 CAPZB CARS1 CASD1 CASP7 CAST CAT CBX3 CBX8 CCAR2 CCDC47 CCKBR CCND3 CCT2 CCT3 CCT4 CCT5 CCT6A CCT7 CCT8 CD109 CD151 CD1A CD1B CD1D CD1E CD226 CD274 CD28 CD320 CD38 CD3E CD3G CD4 CD46 CD48 CD5 CD55 CD58 CD59 CD6 CD63 CD68 CD69 CD7 CD70 CD72 CD79A CD81 CD82 CD83 CD93 CD99 CD99L2 CDC123 CDC37 CDC42 CDC50A CDC5L CDK11B CDK6 CDK9 CDKAL1 CDKN2AIP CDS2 CELF2 CEMIP2 CENPH CERS5 CES3 CFL1 CHCHD2 CHCHD3 CHCHD6 CHCHD7 CHERP CHLSN CHORDC1 CHPF CHPF2 CHST11 CHST12 CHST14 CHSY1 CIAO1 CIAPIN1 CIRSR CISD1 CISD2 CLCC1 CLCN3 CLCN5 CLCN6 CLDND1 CLEC2B CLGN CLIC1 CLIC4 CLPB CLPTM1 CLSTN1 CLSTN3 CLTC CMAS CMC1 CMC2 CMSS1 CNBP CNN2 CNP CNPY2 CNPY3 CNST CNTFR COA5 COA6 COA7 COIL COLGALT1 COMMD4 COMT COPS3 COPS4 COPS6 COPS7B COQ3 CORO1A CORO1C COTL1 COX20 COX6B1 COXFA4 CPD CPOX CPSF6 CPT1A CPT2 CPVL CR2 CRELD1 CRELD2 CROT CRTAP CRYBG1 CRYZ CSE1L CSGALNACT2 CSNK2A1 CSNK2B CSRP1 CST7 CSTF1 CSTF3 CTBP1 CTBS CTCF CTNNBL1 CTPS1 CTSA CTSB CTSC CTSD CTSG CTSV CTSW CUL1 CUL4A CUX1 CWF19L1 CWF19L2 CXADR CYC1 CYRIB DAG1 DAGLB DARS1 DAXX DAZAP1 DBNL DCBLD1 DCBLD2 DCPS DCTN3 DCXR DDB1 DDOST DDX1 DDX10 DDX17 DDX18 DDX19A DDX23 DDX24 DDX39B DDX3X DDX42 DDX46 DDX5 DDX6 DEK DENR DFFA DHCR7 DHPS DHRS4 DHRS7 DHX15 DHX30 DHX8 DHX9 DIAPH1 DIPK1A DIPK1B DIPK2A DKC1 DKK3 DLAT DLD DLGAP4 DNAJA1 DNAJA2 DNAJB1 DNAJB11 DNAJB14 DNAJC10 DNAJC11 DNAJC3 DNAJC7 DNASE2 DNM1L DNM2 DNTTIP1 DOLPP1 DPM3 DPP10 DPP3 DPP4 DPP7 DPY19L1 DPY19L4 DPYSL2 DRAP1 DRG1 DSG1 DSG2 DSTN DTNBP1 DUT DYNC1I2 DYNC1LI1 DYNLL1 ECE1 ECH1 ECHS1 ECI2 ECSIT EDC3 EDEM1 EDEM2 EDEM3 EEF1A1 EEF1A2 EEF1B2 EEF1G EEF2 EFEMP1 EFNB1 EFNB3 EFTUD2 EHD1 EIF1AY EIF2A EIF2B1 EIF2S3 EIF3B EIF3CL EIF3D EIF3E EIF3G EIF3K EIF3L EIF3M EIF4E EIF5 EIF5A EIF5B ELAC2 ELAPOR2 ELAVL1 ELL ELOC ELOVL1 ELOVL5 EMB EMC1 EMC10 EMC4 EMC6 EMC8 EMP3 ENDOD1 ENO1 ENO2 ENPP1 ENPP4 ENTPD4 ENTPD5 ENTPD6 EPDR1 EPHA1 EPHA3 EPHB2 EPHX1 EPRS1 ERAP1 ERAP2 ERGIC1 ERGIC2 ERGIC3 ERH ERI1 ERLEC1 ERLIN2 ERMP1 ERO1A ERO1B ERP29 ERP44 ESD ESYT1 ESYT2 ETF1 ETFA ETFB ETHE1 EVI2B EWSR1 EXOSC1 EXOSC4 EXOSC5 EXOSC6 EXOSC7 EXOSC8 EXT2 EXTL3 F11R F13B F2 F2R FAF2 FAHD2B FAM114A2 FAM120A FAM20B FAM234A FAM3A FAM3C FARSB FAS FAT1 FBL FBLN2 FCGRT FDFT1 FDPS FDXR FECH FEN1 FGFR1 FIP1L1 FKBP11 FKBP2 FKBP4 FKBP8 FKRP FKTN FLNA FLNB FLOT1 FLOT2 FNBP1 FRG1 FUBP1 FUCA1 FURIN FUS FZD1 FZD2 FZD6 G3BP1 G6PC3 G6PD GAA GALNS GALNT1 GALNT10 GALNT11 GALNT2 GALNT6 GALNT7 GANAB GAPDH GAPDHS GAR1 GART GBA1 GC GCAT GCDH GCNT4 GDE1 GDI1 GDI2 GET3 GFPT1 GFRA1 GGCX GGT1 GGT7 GIMAP1 GLA GLB1 GLB1L2 GLG1 GLIPR1 GLIPR2 GLMP GLO1 GLOD4 GLRX GLS GLUD1 GMPS GNAI2 GNAI3 GNAO1 GNAS GNB1 GNB2 GNPAT GNPDA1 GNPTAB GNPTG GNS GOLM1 GOLM2 GORASP2 GOSR1 GOSR2 GOT2 GPA33 GPAA1 GPATCH1 GPATCH8 GPC1 GPC4 GPD1L GPD2 GPI GPR107 GPR108 GPR180 GPS1 GRK2 GRN GRPEL1 GSDMD GSK3B GSPT1 GSR GSTK1 GSTM1 GSTM3 GSTO1 GSTP1 GUSB GXYLT1 GXYLT2 GZMA H3C15 H6PD HABP2 HACL2 HADH HADHA HADHB HAGH HARS2 HAT1 HCCS HCFC1 HDAC1 HDAC2 HDAC8 HDGFL2 HELLS HEXA HEXB HHIP HIBCH HINT1 HK1 HLA-A HLA-B HLA-C HLA-E HLA-F HM13 HMGB1 HMGCL HMOX2 HNRNPA0 HNRNPA1 HNRNPA2B1 HNRNPA3 HNRNPC HNRNPD HNRNPDL HNRNPF HNRNPH1 HNRNPK HNRNPL HNRNPM HNRNPR HNRNPU HNRNPUL1 HNRNPUL2 HPRT1 HS2ST1 HSD17B10 HSD17B11 HSD17B12 HSD17B4 HSDL1 HSDL2 HSP90AA1 HSP90AB1 HSP90B1 HSPA1A HSPA4 HSPA4L HSPA8 HSPA9 HSPD1 HSPH1 HVCN1 HYAL2 HYOU1 IARS2 ICAM1 ICAM2 ICAM3 ICOS IDH1 IDH2 IDH3A IFI16 IFI30 IFNAR1 IFNAR2 IGF2BP3 IGF2R IGSF3 IGSF8 IL10RB IL17RA IL1RAP IL27RA IL2RG ILF2 ILF3 IMMT IMPA1 IMPDH2 ING5 INPP5K INTS14 IPO5 IRAG2 ISCU IST1 ITFG1 ITGA1 ITGA2 ITGA3 ITGA4 ITGA5 ITGA6 ITGAL ITGAV ITGB1 ITGB2 ITGB3 ITM2A ITM2B ITM2C JAG1 JAG2 JAM3 JMJD6 JTB KARS1 KCNA3 KCNAB2 KCNK1 KCNK6 KDM1A KDSR KHSRP KIAA0319L KIAA2013 KIR3DL2 KIRREL1 KIRREL2 KIT KLRG2 KNOP1 KPNA2 KPNA3 KPNA4 KPNA6 KPNB1 KPRP KRT1 KRT10 KRT14 KRT2 KRT6B KRT9 KTN1 L1CAM L2HGDH LAMB1 LAMP1 LAMP2 LAMP3 LAP3 LAPTM5 LARP1 LARP7 LARS1 LCK LCP1 LDHA LDHB LDLR LEF1 LEMD2 LEMD3 LEPROTL1 LETM1 LGALS1 LGALS3BP LGALS9 LGMN LIG1 LIPA LMAN1 LMAN2 LMAN2L LMBRD1 LMBRD2 LMF2 LMLN LMNB1 LMNB2 LNPEP LOC102724594 LONP1 LPCAT1 LPCAT3 LRFN4 LRFN5 LRP1 LRP10 LRP11 LRP12 LRP8 LRPPRC LRRC38 LRRC47 LRRC59 LRRC8A LRRFIP1 LSAMP LSM7 LSS LTA4H LTBP4 LTF LUC7L LUC7L2 LUC7L3 LY9 LY96 LYAR LYPLA1 LYPLA2 LYRM7 LYSMD3 M6PR MACROD1 MAN1A1 MAN1A2 MAN2A1 MAN2A2 MAN2B1 MAN2B2 MANBA MAP1A MAP2K2 MAPK3 MARCKSL1 MARS2 MAT2A MATR3 MAVS MAZ MBLAC2 MBNL1 MBOAT2 MBOAT7 MBTPS1 MBTPS2 MCAM MCAT MCCC1 MCCC2 MCM3 MCM5 MCM6 MCMBP MCTS1 MDH1 MDH2 ME2 MEGF9 MELTF MEPCE MESD METAP1 MFGE8 MFSD6 MGAT1 MGAT2 MGAT4A MGAT5 MGST3 MIA3 MICOS10 MICU1 MIF MINPP1 MIX23 MLEC MME MMUT MOGS MOSPD2 MOV10 MPC2 MPG MPP1 MPPE1 MPV17L2 MPZL1 MRC2 MRM3 MRPL1 MRPL19 MRPL21 MRPL3 MRPL37 MRPL38 MRPL39 MRPS17 MRPS18B MRPS2 MRPS22 MRPS7 MRPS9 MSN MTA1 MTA2 MTCH1 MTCH2 MTERF4 MTHFD1 MTHFD1L MTHFD2 MTPAP MTX2 MVD MVK MYH9 MYL12B MYL6B MYO1G MZB1 NAA10 NAA15 NAE1 NAGA NAGPA NAMPT NANS NAP1L4 NAPA NASP NAXE NCAM1 NCEH1 NCR3LG1 NCSTN NDC1 NDRG3 NDST1 NDST2 NDUFA10 NDUFA11 NDUFA8 NDUFAB1 NDUFAF4 NDUFAF5 NDUFB10 NDUFB11 NDUFS1 NDUFS2 NDUFS5 NDUFS8 NDUFV1 NDUFV2 NECTIN1 NECTIN2 NEGR1 NEO1 NEU1 NGFR NHLRC2 NHP2 NIPSNAP1 NIPSNAP2 NKAP NME2 NNT NOAZFP NOB1 NOMO2 NONO NOP56 NOP58 NOTCH1 NOTCH2 NOTCH3 NPC1 NPC2 NPM1 NPTN NRROS NSD3 NSDHL NSRP1 NSUN2 NT5C2 NT5C3A NTPCR NUCLEOLIN NUDCD1 NUDT8 NUDT9 NUP153 NUP155 NUP210 NUP35 NUP50 NUP58 NUP93 NUSAP1 OAT OCIAD1 OCIAD2 ODR4 OGDH OGFOD3 OGFR OLA1 OPA1 ORC3 OS9 OSBP OSBPL8 OSBPL9 OSTC OSTM1 OXCT1 OXSM P2RX4 P3H1 P3H3 P3H4 P4HA1 P4HB PA2G4 PABPC1 PACC1 PAFAH1B1 PAFAH1B3 PAICS PAIP1 PANX1 PARK7 PARP1 PARP16 PBXIP1 PC PCBP1 PCBP2 PCCA PCK2 PCNA PCYOX1 PCYOX1L PDCD1 PDCD6IP PDF PDGFC PDHA1 PDHB PDIA3 PDIA5 PDIA6 PDK1 PDLIM1 PDPR PDXP PECAM1 PEDS1 PEMT PES1 PEX11B PEX19 PEX3 PFAS PFKL PFKP PFN1 PGAM1 PGAP1 PGD PGK1 PGRMC2 PHB1 PHF20 PHF20L1 PHF6 PHGDH PI16 PI4K2A PIGK PIGS PIGT PIGX PIP4K2A PIP4P1 PIP4P2 PIP5K1A PITPNB PITRM1 PKM PLA2G15 PLAUR PLBD2 PLD3 PLG PLOD1 PLOD3 PLP2 PLRG1 PLS3 PLXNA1 PLXNB1 PLXNB2 PLXND1 PM20D2 PMAIP1 PMPCB PNMA2 PNN PNP PNPT1 PODXL POFUT1 POFUT2 POGLUT1 POGLUT2 POLB POLR1F POLR1G POMGNT1 POMGNT2 POMK PORCN POTEE PPA1 PPA2 PPAN PPAT PPIA PPIB PPIF PPIG PPIL4 PPM1A PPM1G PPME1 PPP1CA PPP1R10 PPP1R7 PPP2CA PPP2R1A PPP2R5D PPP4C PPP4R2 PPP5C PPP6C PPP6R3 PPT1 PPT2 PRAF2 PRCP PRDX1 PRDX2 PRDX3 PRDX4 PRDX5 PRDX6 PREB PREP PRIM1 PRKCB PRKCSH PRMT1 PRMT5 PRNP PRP4K PRPF19 PRPF3 PRPF31 PRPF38A PRPF38B PRPF4 PRPF40A PRPS1 PRPSAP1 PSAP PSAT1 PSMA2 PSMA3 PSMA4 PSMA6 PSMA7 PSMB1 PSMB2 PSMB7 PSMC2 PSMD1 PSMD11 PSMD12 PSMD13 PSMD2 PSMD3 PSMD4 PSMD6 PSMD7 PSMD8 PSME2 PSME3 PSMG2 PTBP1 PTDSS1 PTGES3 PTK7 PTP4A2 PTPRA PTPRC PTRH2 PTTG1IP PUF60 PUM1 PUM3 PUS7 PWP2 PXDN PXYLP1 PYCR1 QSOX2 R3HCC1 RAB11FIP1 RAB14 RAB18 RAB1A RAB21 RAB2B RAB3D RAB7A RAC1 RAC2 RACK1 RAET1L RALY RAN RANBP1 RAP1A RAP1B RAP2C RARS2 RB1 RBBP4 RBBP7 RBM17 RBM22 RBM25 RBM39 RBM8A RBMX2 RBPJ RCC1 RCC2 RCE1 RDH11 RECK REEP5 RETSAT RFC3 RFNG RFTN1 RHBDD2 RHOA RHOG RHOU RMDN3 RNASEH2B RNASET2 RNF114 RNF13 RNF130 RNF149 RNF150 RNF167 RNF169 RNH1 RNMT ROMO1 RP9 RPA1 RPA2 RPL10 RPL10A RPL11 RPL12 RPL13A RPL14 RPL17 RPL18 RPL18A RPL22 RPL23 RPL24 RPL27A RPL28 RPL3 RPL30 RPL32 RPL34 RPL36 RPL4 RPL5 RPL7 RPL7A RPL8 RPL9 RPLP0 RPLP1 RPN1 RPN2 RPP30 RPRD1B RPS11 RPS12 RPS14 RPS15A RPS16 RPS17 RPS2 RPS20 RPS21 RPS23 RPS25 RPS26 RPS27A RPS28 RPS29 RPS3 RPS3A RPS4X RPS5 RPS6 RPS8 RPSA RRBP1 RRM1 RRM2 RRP1 RRP12 RRP1B RRP9 RSAD1 RSBN1 RSBN1L RSL1D1 RSRC2 RTCB RTN3 RTN4 RTN4R RTN4RL2 RTRAF RUSF1 RUVBL1 RUVBL2 SAAL1 SACM1L SAE1 SAFB SAMM50 SAR1A SARS2 SART1 SART3 SC5D SCAF1 SCAF11 SCAMP1 SCAMP3 SCAMP4 SCARB2 SCCPDH SCP2 SDCBP SDF2L1 SDHA SDHB SDHC SDK2 SDR39U1 SEC22A SEC61A1 SEC62 SEC63 SEL1L SELL SELPLG SEMA4C SEMA4D SEMA4F SEMA7A SEPHS2 SERBP1 SERINC3 SERINC5 SERPINB8 SERPINH1 SEZ6L2 SF1 SF3A2 SF3A3 SF3B1 SF3B3 SFPQ SFXN1 SFXN4 SGPL1 SGPP1 SGTA SH2D1A SHISA2 SHMT1 SHMT2 SIAE SIDT2 SIGIRR SIL1 SIRPA SIRPG SIRT2 SIT1 SKP1 SLC11A2 SLC12A7 SLC14A1 SLC15A4 SLC16A3 SLC16A7 SLC17A5 SLC19A1 SLC1A1 SLC1A4 SLC1A5 SLC22A17 SLC25A1 SLC25A10 SLC25A12 SLC25A20 SLC25A22 SLC25A24 SLC25A3 SLC25A4 SLC25A40 SLC25A5 SLC26A6 SLC29A1 SLC2A1 SLC2A13 SLC30A1 SLC30A7 SLC31A1 SLC33A1 SLC35A2 SLC35F6 SLC38A1 SLC38A12 SLC38A2 SLC38A7 SLC38A9 SLC39A10 SLC39A14 SLC39A6 SLC39A8 SLC3A2 SLC40A1 SLC41A3 SLC43A1 SLC43A3 SLC44A1 SLC44A2 SLC49A4 SLC4A7 SLC5A3 SLC5A6 SLC7A1 SLC9A9 SLCO3A1 SLIT1 SLK SLTM SMARCA4 SMARCA5 SMARCC1 SMARCD1 SMC1A SMC2 SMNDC1 SMO SMU1 SNAPIN SND1 SNRNP40 SNRPB SNRPC SNRPD2 SNRPD3 SNRPE SNRPF SNU13 SNX1 SNX5 SON SORD SORL1 SORT1 SP110 SPARC SPCS2 SPINT1 SPINT2 SPOCK2 SPPL2A SPPL2B SPRING1 SPRY4 SPTAN1 SPTBN1 SPTLC1 SPTLC2 SPTY2D1 SQOR SREK1 SREK1IP1 SRI SRP19 SRP68 SRP72 SRP9 SRPK1 SRPRB SRRM1 SRRM2 SRRT SRSF1 SRSF4 SRSF7 SRSF9 SSB SSRP1 SSU72 ST3GAL2 ST3GAL4 ST6GAL1 ST8SIA4 STAT1 STIM1 STIM2 STING1 STIP1 STK39 STOML2 STRAP STRBP STRIP1 STRN STS STT3A STT3B STX12 STX16 STX4 STX7 STX8 STXBP2 SUCLA2 SUCLG1 SUCLG2 SUCO SUGT1 SUMF1 SUMF2 SUN2 SUPT16H SURF4 SURF6 SUSD1 SV2A SYNCRIP SYPL1 TACC1 TAF15 TAF3 TAF4 TAF5 TAF6 TAGLN2 TALDO1 TANGO6 TAOK3 TAP2 TAPBP TAPBPL TAPT1 TARS1 TBC1D15 TBCCD1 TBL2 TCEA1 TCERG1 TCOF1 TCP1 TCTN3 TDP2 TDRKH TECR TEX264 TF TFAM TFRC TGFB1 THEM6 THOP1 THUMPD1 THY1 TIMCC TIMM10 TIMM13 TIMM17A TIMM29 TIMM50 TIPRL TKT TLR3 TM2D1 TM2D2 TM2D3 TM6SF1 TM7SF3 TM9SF1 TM9SF2 TM9SF3 TM9SF4 TMC8 TMED3 TMED5 TMED7 TMED8 TMED9 TMEM106B TMEM106C TMEM120A TMEM126A TMEM147 TMEM154 TMEM161A TMEM175 TMEM192 TMEM214 TMEM219 TMEM248 TMEM268 TMEM33 TMEM50A TMEM59 TMEM63C TMEM67 TMEM87A TMEM87B TMEM9B TMIGD2 TMPO TMTC3 TMUB2 TMX1 TMX2 TNFRSF10A TNFRSF10B TNFRSF14 TNFRSF1A TNFRSF4 TNFRSF8 TOMM40 TOMM70 TOP1 TOR1AIP1 TOR1AIP2 TOR1B TOR2A TOR3A TPBG TPI1 TPM4 TPP1 TPP2 TPRA1 TPRKB TPST2 TPT1 TPX2 TRAF3IP3 TRAP1 TRAPPC5 TRAT1 TRMT10C TRPM4 TSKU TSLIG3C TSPAN13 TSPAN14 TSPAN2 TSPAN5 TSPAN7 TSPYL5 TSR1 TST TTC17 TTF1 TTYH3 TUBA1A TUBA1B TUBB TUBG1 TUSC3 TWF2 TWSG1 TXLNG TXN TXNDC15 TXNDC5 TXNRD1 TYMS U2AF2 U2SURP UBA1 UBA2 UBA52 UBE2D1 UBE2I UBE3A UBR7 UBXN4 UGGT1 UGP2 UNC93B1 UQCRC1 UQCRC2 UQCRH UROD USO1 USP11 USP14 USP39 USP5 UST UTP18 UXS1 VAPA VAPB VARS1 VAT1 VCP VDAC1 VDAC2 VDAC3 VIM VKORC1 VKORC1L1 VLDLR VMA12 VPS13C VPS26B VPS35 VPS4B VRK1 VSIG10 VSIR VTA1 WAC WARS1 WDR1 WDR26 WDR36 WDR44 WDR5 WDR77 XAB2 XPNPEP1 XPO1 XRCC5 XRCC6 XRN2 XXYLT1 XYLT2 YARS1 YBEY YWHAB YWHAE YWHAH YWHAQ YWHAZ ZC3H11A ZC3H13 ZC3H14 ZC3H4 ZC3HAV1 ZDHHC18 ZDHHC20 ZDHHC24 ZDHHC4 ZFPL1 ZNF787 ZRANB2
Column: au3c00707_si_002.xlsx-CS-Cys_identifier-gene
Caption: au3c00707_si_002.xlsx

Paper: PMC10751780 (part 2 of 2)
